Paper: PMC12583737
Gene lists read by software from the paper's tables and supplementary files (Rummagene). Names were converted to human gene symbols, whatever the organism studied; row order is not kept.

Column: 41467_2025_64669_MOESM7_ESM.xlsx-Sheet1-Gene
Genes (1377): ABL1, ABRAXAS1, ABRAXAS2, ABTB1, ABTB2, ABTB3, ACTB, ACTL6A, ACTR5, ACTR8, ADGRB1, ADRB2, ADRM1, AFF4, AIMP2, AIRE, AKT1, AKTIP, ALG13, AMBRA1, AMER1, AMFR, AMN1, ANAPC1, ANAPC10, ANAPC11, ANAPC13, ANAPC15, ANAPC16, ANAPC2, ANAPC4, ANAPC5, ANAPC7, ANGPT1, ANKFY1, ANKIB1, ANKS1A, APC, AR, AREL1, ARIH1, ARIH2, ARK2C, ARK2N, ARMC5, ARRB1, ARRB2, ARRDC1, ARRDC3, ARRDC4, ASB1, ASB10, ASB11, ASB12, ASB13, ASB14, ASB15, ASB16, ASB17, ASB18, ASB2, ASB3, ASB4, ASB5, ASB6, ASB7, ASB8, ASB9, ASXL1, ASXL2, ATG16L1, ATG3, ATG5, ATG7, ATM, ATRX, ATXN3, ATXN3L, ATXN7, ATXN7L3, AURKA, AURKB, AVPR2, AXIN1, AXIN2, BABAM1, BABAM2, BACH1, BACH2, BAG5, BAP1, BARD1, BCL10, BCL2, BCL6, BCL6B, BCOR, BECN1, BFAR, BHLHE40, BIRC2, BIRC3, BIRC5, BIRC6, BIRC7, BLMH, BMI1, BRAP, BRCA1, BRCC3, BRWD1, BTBD1, BTBD10, BTBD16, BTBD17, BTBD18, BTBD19, BTBD2, BTBD3, BTBD6, BTBD7, BTBD8, BTBD9, BTRC, BUB1, BUB1B, BUB3, CACUL1, CAND1, CAND2, CAV1, CAV3, CBFB, CBL, CBLB, CBLC, CBLL1, CBLL2, CBX8, CCDC22, CCIN, CCNA1, CCNA2, CCNB1, CCNB1IP1, CCNC, CCNF, CCP110, CD300LD, CD81, CDC14B, CDC16, CDC20, CDC20B, CDC23, CDC25A, CDC26, CDC27, CDC34, CDC42, CDC73, CDCA3, CDK1, CDK12, CDK2, CDK5, CDK5RAP3, CDK9, CDKN2A, CENPF, CENPS, CENPX, CFTR, CGRRF1, CHD5, CHFR, CHP1, CIAO1, CISH, CLSPN, CLU, CNOT4, COMMD1, COMMD3-BMI1, COP1, COPS5, COPS6, CPSF1, CRBN, CRY1, CTR9, CUL1, CUL2, CUL3, CUL4A, CUL4B, CUL5, CUL7, CUL9, CYLD, DAXX, DCAF1, DCAF10, DCAF11, DCAF12, DCAF13, DCAF15, DCAF16, DCAF17, DCAF4, DCAF5, DCAF6, DCAF7, DCAF8, DCST1, DCUN1D1, DCUN1D2, DCUN1D3, DCUN1D4, DCUN1D5, DDA1, DDB1, DDB2, DERL1, DESI1, DESI2, DET1, DISC1, DMWD, DNAJA1, DNAJA3, DNAJB2, DPF1, DPF2, DTL, DTX1, DTX2, DTX3, DTX3L, DTX4, DUSP1, DYNC1LI1, DZIP3, E4F1, ECT2L, EED, EGF, EIF3F, EIF3H, ELOA, ELOA2, ELOB, ELOC, ENC1, ENY2, EP300, EPAS1, EPOP, ERCC8, ESR1, FANCF, FANCI, FANCL, FBH1, FBXL12, FBXL13, FBXL14, FBXL15, FBXL16, FBXL17, FBXL18, FBXL19, FBXL2, FBXL20, FBXL22, FBXL3, FBXL4, FBXL5, FBXL6, FBXL7, FBXL8, FBXO10, FBXO11, FBXO15, FBXO16, FBXO17, FBXO2, FBXO21, FBXO22, FBXO24, FBXO25, FBXO27, FBXO28, FBXO3, FBXO30, FBXO31, FBXO32, FBXO33, FBXO34, FBXO36, FBXO38, FBXO39, FBXO4, FBXO40, FBXO41, FBXO42, FBXO43, FBXO44, FBXO45, FBXO46, FBXO47, FBXO48, FBXO5, FBXO6, FBXO7, FBXO8, FBXO9, FBXW10, FBXW11, FBXW12, FBXW2, FBXW4, FBXW5, FBXW7, FBXW8, FBXW9, FEM1A, FEM1B, FEM1C, FGFR3, FKBP1A, FOXK1, FOXK2, FOXO4, FYN, FZR1, G2E3, GAN, GATA3, GBP6, GCLC, GEN1, GID4, GLMN, GMCL1, GNB2, GNL3L, GOLGA2, GORASP1, GPR75-ASB3, GRWD1, GTF2H2, GTPBP4, GZF1, H2BC1, H2BC11, H2BC13, H2BC14, H2BC15, H2BC17, H2BC3, H2BC5, H2BC9, HACE1, HAMP, HCFC1, HDAC6, HDAC8, HECTD1, HECTD2, HECTD3, HECTD4, HECW1, HECW2, HERC1, HERC2, HERC3, HERC4, HERC5, HERC6, HERPUD1, HFE, HGS, HIC1, HIC2, HIF1A, HIF3A, HLTF, HSP90AA1, HSP90AB1, HSPA5, HSPBP1, HUWE1, IBTK, IFIH1, IHO1, IKBKG, IL33, INO80, INO80B, INO80C, INO80D, INO80E, IRAK1, IRF2BP1, IRF2BP2, IRF2BPL, ISG15, ITCH, IVNS1ABP, JADE2, JOSD1, JOSD2, KAT2A, KAT2B, KATNB1, KBTBD11, KBTBD12, KBTBD13, KBTBD2, KBTBD3, KBTBD4, KBTBD6, KBTBD7, KBTBD8, KCMF1, KCNA1, KCNA10, KCNA2, KCNA3, KCNA4, KCNA5, KCNA6, KCNA7, KCNB1, KCNB2, KCNC1, KCNC2, KCNC3, KCNC4, KCND1, KCND2, KCND3, KCNG1, KCNG3, KCNRG, KCNS1, KCNS2, KCNS3, KCNV1, KCTD1, KCTD10, KCTD11, KCTD12, KCTD13, KCTD14, KCTD15, KCTD16, KCTD17, KCTD2, KCTD20, KCTD21, KCTD3, KCTD4, KCTD5, KCTD6, KCTD7, KCTD8, KCTD9, KDM1A, KDM1B, KDM2A, KDM2B, KEAP1, KLHDC7A, KLHDC7B, KLHDC8A, KLHDC8B, KLHL1, KLHL10, KLHL11, KLHL12, KLHL13, KLHL14, KLHL15, KLHL17, KLHL18, KLHL2, KLHL20, KLHL21, KLHL22, KLHL23, KLHL24, KLHL25, KLHL26, KLHL27, KLHL28, KLHL29, KLHL3, KLHL30, KLHL31, KLHL32, KLHL33, KLHL34, KLHL35, KLHL36, KLHL38, KLHL4, KLHL40, KLHL41, KLHL42, KLHL5, KLHL6, KLHL7, KLHL8, KLHL9, KMT2C, KMT2D, LATS1, LCMT1, LEO1, LGALS3BP, LIMK1, LMO7, LNPEP, LNX1, LNX2, LONRF1, LONRF2, LONRF3, LRR1, LRRC41, LRRK2, LRSAM1, LTN1, LZTR1, MAD1L1, MAD2L1, MAD2L2, MAEA, MAGEC2, MAGEL2, MALT1, MAP3K1, MAP3K7, MAPK15, MAPK9, MARCHF1, MARCHF10, MARCHF11, MARCHF2, MARCHF3, MARCHF4, MARCHF5, MARCHF6, MARCHF7, MARCHF8, MARCHF9, MASTL, MAVS, MBD5, MBD6, MCRS1, MDM2, MDM4, MECOM, MED1, MED10, MED11, MED12, MED17, MED18, MED20, MED21, MED24, MED27, MED30, MED31, MED7, MED8, MEX3A, MEX3B, MEX3C, MEX3D, MGRN1, MIB1, MIB2, MID1, MID2, MINDY1, MINDY2, MINDY3, MINDY4, MIOS, MKRN1, MKRN2, MKRN3, MNAT1, MPHOSPH8, MPND, MSL2, MTA1, MTF2, MTOR, MUL1, MYC, MYCBP2, MYLIP, MYNN, MYSM1, N4BP1, NACC1, NACC2, NAIP, NDFIP1, NDFIP2, NEDD4, NEDD4L, NEDD8, NEURL1, NEURL1B, NEURL2, NEURL3, NEUROD2, NFE2L2, NFKBIA, NFRKB, NFX1, NFXL1, NGF, NHLRC1, NLE1, NLRC3, NLRC4, NLRP3, NMI, NOD1, NOD2, NOP53, NOSIP, NPEPPS, NPM1, NSD1, NSD2, NSD3, NSMCE1, NSMCE2, NSMCE3, NUB1, NUP43, NXN, OBI1, OGT, OR51Q1, OR52L1, OR5M9, OR6N1, OS9, OSTM1, OTUB1, OTUB2, OTUD1, OTUD3, OTUD4, OTUD5, OTUD6A, OTUD6B, OTUD7A, OTUD7B, OTULIN, PAF1, PAFAH1B1, PAN2, PARK7, PARP10, PARP11, PATZ1, PAX6, PAXIP1, PCGF1, PCGF2, PCGF3, PCGF5, PCGF6, PCID2, PCNA, PCNP, PDCD6, PDCL3, PDLIM1, PDLIM2, PDLIM3, PDLIM4, PDLIM5, PDLIM7, PDZRN3, PDZRN4, PEDS1, PEDS1-UBE2V1, PEF1, PELI1, PELI2, PELI3, PER2, PEX10, PEX12, PEX2, PEX5, PHC1, PHF14, PHF21A, PHF23, PHF7, PHIP, PHRF1, PIAS1, PIAS2, PIAS3, PIAS4, PIK3CA, PIN1, PINK1, PINX1, PJA1, PJA2, PLAA, PLAG1, PLAGL1, PLK1, PML, POC1B, POLB, PPIL2, PRICKLE1, PRKCE, PRKCG, PRKCQ, PRKDC, PRKN, PRMT3, PRPF19, PRPF8, PSEN1, PSEN2, PSMA1, PSMA2, PSMA3, PSMA4, PSMA5, PSMA6, PSMA7, PSMA8, PSMB1, PSMB10, PSMB11, PSMB2, PSMB3, PSMB4, PSMB5, PSMB6, PSMB7, PSMB8, PSMB9, PSMC1, PSMC2, PSMC3, PSMC4, PSMC5, PSMC6, PSMD1, PSMD10, PSMD11, PSMD12, PSMD13, PSMD14, PSMD2, PSMD3, PSMD4, PSMD5, PSMD6, PSMD7, PSMD8, PSMD9, PSME1, PSME2, PSME3, PSME4, PSMF1, PSMG2, PTEN, PTK2, PTK2B, PTPN22, PTTG1, PTTG1IP, PWP1, PYHIN1, RAB1A, RAB40A, RAB40AL, RAB40B, RAB40C, RABGEF1, RACK1, RAD18, RAD23A, RAD23B, RAG1, RAG2, RAPSN, RASD2, RASSF1, RASSF5, RBBP4, RBBP5, RBBP6, RBBP7, RBCK1, RBX1, RC3H1, RC3H2, RCBTB1, RCBTB2, RCE1, RCHY1, RFFL, RFPL1, RFPL2, RFPL3, RFPL4A, RFPL4AL1, RFPL4B, RFWD3, RHOA, RHOBTB1, RHOBTB2, RHOBTB3, RHOT1, RIGI, RING1, RIPK1, RIPK2, RLF, RLIM, RMND5A, RMND5B, RNF10, RNF103, RNF11, RNF111, RNF112, RNF113A, RNF113B, RNF114, RNF115, RNF121, RNF122, RNF123, RNF125, RNF126, RNF128, RNF13, RNF130, RNF133, RNF135, RNF138, RNF139, RNF14, RNF141, RNF144A, RNF144B, RNF145, RNF146, RNF148, RNF149, RNF150, RNF151, RNF152, RNF157, RNF166, RNF167, RNF168, RNF169, RNF17, RNF170, RNF175, RNF180, RNF181, RNF182, RNF183, RNF185, RNF186, RNF187, RNF19A, RNF19B, RNF2, RNF20, RNF207, RNF208, RNF212, RNF212B, RNF213, RNF214, RNF215, RNF216, RNF217, RNF220, RNF222, RNF223, RNF224, RNF225, RNF24, RNF25, RNF26, RNF31, RNF32, RNF34, RNF38, RNF39, RNF4, RNF40, RNF41, RNF43, RNF44, RNF5, RNF6, RNF7, RNF8, RNFT1, RNFT2, RPL11, RPL23, RPL5, RPS27A, RPS3, RPS7, RRAGA, RSPRY1, RTF1, RTF2, RUSC1, RUVBL1, RYBP, SAE1, SART3, SASH1, SCAF11, SELENOS, SENP1, SENP2, SENP3, SENP5, SENP6, SENP7, SENP8, SEPTIN4, SF3B3, SGTA, SH3RF1, SH3RF2, SH3RF3, SHARPIN, SHKBP1, SHMT2, SHPRH, SIAH1, SIAH2, SIAH3, SIRT1, SKIC8, SKP1, SKP2, SLX4, SMAD1, SMAD2, SMAD3, SMAD4, SMAD7, SMARCA2, SMU1, SMURF1, SMURF2, SNRNP40, SNX3, SOCS1, SOCS2, SOCS3, SOCS4, SOCS5, SOCS6, SOCS7, SOX4, SPHK1, SPOP, SPOPL, SPRTN, SPSB1, SPSB2, SPSB3, SPSB4, STAM, STAM2, STAMBP, STAMBPL1, STUB1, SUDS3, SUFU, SUMO3, SUPT3H, SUZ12, SVBP, SYTL4, SYVN1, TAB1, TADA2B, TADA3, TAF1, TAF10, TAF9B, TANK, TBC1D7, TERF1, TEX14, TFPT, TGFBR1, THOP1, TICAM1, TLE1, TLE2, TLE3, TMEM129, TNFAIP1, TNFAIP3, TNIP1, TNIP2, TNIP3, TNKS, TNKS2, TOMM20, TOPORS, TOR1AIP2, TP53, TPP2, TPR, TRAF2, TRAF3, TRAF4, TRAF5, TRAF6, TRAF7, TRAIP, TRIB1, TRIB2, TRIB3, TRIM10, TRIM11, TRIM13, TRIM15, TRIM17, TRIM2, TRIM21, TRIM22, TRIM23, TRIM24, TRIM25, TRIM26, TRIM27, TRIM28, TRIM3, TRIM31, TRIM32, TRIM33, TRIM34, TRIM35, TRIM36, TRIM37, TRIM38, TRIM39, TRIM4, TRIM40, TRIM41, TRIM42, TRIM43, TRIM43B, TRIM44, TRIM45, TRIM46, TRIM47, TRIM48, TRIM49, TRIM49B, TRIM49C, TRIM49D1, TRIM5, TRIM50, TRIM51, TRIM52, TRIM54, TRIM55, TRIM56, TRIM58, TRIM59, TRIM6, TRIM60, TRIM61, TRIM62, TRIM63, TRIM64, TRIM64B, TRIM64C, TRIM65, TRIM67, TRIM68, TRIM69, TRIM7, TRIM71, TRIM72, TRIM73, TRIM74, TRIM77, TRIM8, TRIM9, TRIML1, TRIML2, TRIP12, TRPC4AP, TRRAP, TSG101, TSPAN17, TSPO, TSPYL5, TTC3, TTK, TULP4, U2AF2, UBA1, UBA3, UBA5, UBA52, UBA6, UBA7, UBAC1, UBC, UBD, UBE2A, UBE2B, UBE2C, UBE2D1, UBE2D2, UBE2D3, UBE2D4, UBE2E1, UBE2E2, UBE2E3, UBE2F, UBE2G1, UBE2G2, UBE2H, UBE2I, UBE2J1, UBE2J2, UBE2K, UBE2L3, UBE2L5, UBE2L6, UBE2M, UBE2N, UBE2O, UBE2Q1, UBE2Q2, UBE2QL1, UBE2R2, UBE2S, UBE2T, UBE2U, UBE2V1, UBE2V2, UBE2W, UBE2Z, UBE3A, UBE3B, UBE3C, UBE3D, UBE4A, UBE4B, UBL3, UBL4A, UBL5, UBOX5, UBQLN1, UBR1, UBR2, UBR3, UBR4, UBR5, UBR7, UBTD1, UBTD2, UBXN1, UBXN2A, UCHL1, UCHL3, UCHL5, UCK2, UEVLD, UFD1, UFL1, UHRF1, UHRF2, UIMC1, UNK, UNKL, USP1, USP10, USP11, USP12, USP13, USP14, USP15, USP16, USP17L1, USP17L10, USP17L15, USP17L2, USP17L7, USP17L8, USP18, USP19, USP2, USP20, USP21, USP22, USP24, USP25, USP26, USP27X, USP28, USP29, USP3, USP30, USP31, USP32, USP33, USP34, USP35, USP36, USP37, USP38, USP39, USP4, USP40, USP42, USP43, USP44, USP45, USP46, USP47, USP48, USP49, USP5, USP50, USP51, USP53, USP54, USP6, USP7, USP8, USP9X, USP9Y, USPL1, UVSSA, VCP, VCPIP1, VHL, VHLL, VPS11, VPS18, VPS28, VPS41, VPS8, WAC, WASHC1, WDR12, WDR20, WDR24, WDR26, WDR48, WDR5, WDR53, WDR59, WDR5B, WDR76, WDR82, WDSUB1, WDTC1, WFS1, WNT1, WSB1, WSB2, WWP1, WWP2, WWTR1, XIAP, XRCC3, YOD1, YY1, ZBTB1, ZBTB10, ZBTB11, ZBTB12, ZBTB14, ZBTB16, ZBTB17, ZBTB18, ZBTB2, ZBTB20, ZBTB21, ZBTB22, ZBTB24, ZBTB25, ZBTB26, ZBTB3, ZBTB32, ZBTB33, ZBTB34, ZBTB35, ZBTB37, ZBTB38, ZBTB39, ZBTB4, ZBTB40, ZBTB41, ZBTB43, ZBTB44, ZBTB45, ZBTB46, ZBTB47, ZBTB48, ZBTB49, ZBTB5, ZBTB6, ZBTB7A, ZBTB7B, ZBTB7C, ZBTB8A, ZBTB9, ZC3H12A, ZC3HC1, ZER1, ZFAND3, ZFAND4, ZFAND5, ZFAND6, ZFP91, ZFPL1, ZFTRAF1, ZMIZ1, ZMIZ2, ZMYND11, ZNF207, ZNF280A, ZNF341, ZNF511, ZNF521, ZNF598, ZNFX1, ZNRF1, ZNRF2, ZNRF3, ZNRF4, ZRANB1, ZSWIM2, ZSWIM9, ZW10, ZXDC, ZYG11A, ZYG11B
